Source: Rummagene, which extracts columns of genes from supplementary tables. Genes are given as human symbols even where the study used another organism, and not in the table's order.

Genes (19): TP53, PAK5, NTRK2, KMT2A, BRD4, CTNNB1, SF3B1, TSC2, ARID1A, NOTCH1, JAK1, BAP1, NF1, TGFBR1, EP300, TERT, AXIN1, ZFHX3, RB1
Column: atm-08-05-230.nxml--Gene
Caption: common but could not affect survival (P=0.230 and 0.860 for OS and PFS, respectively) (**Table S5**)  Association of oncogenic driver alterations with survival of patients treated with immune checkpoint inhibitorHR (95% CI)Single gene mutant vs. wild-typeTERTTP53CTNNB1ARID1AAXIN1JAK1TSC2BAP1BRD4EP300MLLNF1NOTCH1NTRK2PAK7RB1SF3B1TGFBR1ZFHX3Co-occurring gene mutations vs. single gene mutant or wild-typeTP53-TERTTP53-CTNNB1TP53-BRD4Clinical risk factorsHCV (yes vs. no)HBV (yes vs. no)Stage of HCC at systemic (C vs. B)

Paper: PMC7154492
